Source: Rummagene, which extracts columns of genes from supplementary tables. Genes are given as human symbols even where the study used another organism, and not in the table's order.

Genes (14): RALY WHR1 NSUN6 MAP2K1 RPL29 RAC1 BLCAP RNF185 ZNF778 PPP6C NF1 KBTBD8 PTEN RPS27
Column: 41467_2023_38265_MOESM4_ESM.xlsx-Fig_3ab-Unnamed_1

Genes (173): FTH1 GCDH TOR1B CANX NSUN6 SMTN CENPH NOC2L ZNF331 TOMM40 RPL32 MSH5 RALGAPA2 PRMT1 RPL8 RNF185 EBF1 PRPF8 ASPSCR1 E2F3 ZNF778 RPS27 MTF1 UTP20 OTUB2 AP3D1 HJURP EGR1 POFUT2 RPL29 RPS20 CYSRT1 MYCBP FAM168A CRISP2 NUMB TPRKB UQCC4 SDR42E1 SLC30A1 OTUD5 SDR16C5 RPL13A MMACHC MMAA DNLZ PSMD11 TRMT10C NFKBIE RPS14 RPS3A RALY CD300LB SMUG1 MAP3K13 IQGAP1 C19orf25 RPL18A ETFB TTF2 CCDC15 RPSA COG6 YAE1 GTF3C5 RPS19 SLC30A6 DNM2 TYW1B AP2A1 IREB2 TRIM58 FOSB PPP3R1 SYF2 TOR1AIP2 TMEM102 SP1 CEP20 INTS1 WDR5B KATNB1 FAM32A COQ10B GDAP1 JMJD8 ARHGEF18 TTK EIF3B LCMT1 PER2 EPYC SNRNP200 TMF1 GMCL1 YJU2 PPIL4 DDX27 TBC1D10B TOP2A CNOT3 MTRF1 TYW1 ZNF180 PSMC3 SYNJ1 NEUROD6 MCRS1 ACAA1 RBM42 COPS5 INO80B UBXN8 TEDC2 BLCAP KHDC4 FICD CEP85 PSMC6 KBTBD8 ARL14EP CST9 OSBPL8 FDXR FEM1A TMEM218 FBXL18 HAUS6 ULK4 SP2 UTP11 EXOC4 TCERG1 LMAN2L UVSSA SEC14L5 PCF11 CEP68 OSBPL11 DIAPH3 GBF1 MAP1S CDC20 GOSR2 RPL19 SECISBP2 HBG1 CETN3 TCF3 CCDC117 RPL23 ITFG2 CLEC5A GATD3 CDC23 EFCAB6 CALCOCO1 ING4 DPH3 MCM5 NAA35 MYL12B UBP1 LARS1 POLR2K SUPT4H1 GIT2 NOP53 ASXL2 ZNF444 ZNF324 IRF2BP1 GABRA6
Column: 41467_2023_38265_MOESM4_ESM.xlsx-Fig_4_SupFig_11-Unnamed_1

Genes (110): CEP290 AMER3 ACSM2B PAK5 KCND2 MYO3A CNTNAP2 BCL2L12 KNSTRN ADAM2 CDH17 MTNR1A OR2A2 MUC16 PAPPA2 CAMK4 ZNF534 TNR KRTAP19-4 OR5D14 RPL8 XIRP2 LTN1 NT5C1B LRRIQ3 ACSL3 ASXL3 TTN ADAM29 RBFOX1 CNGA1 CFTR OR6K6 POM121L2 CNTN5 PTGER3 OR4A15 DPCD NFKBIE SHISA9 RNF133 SUCO CASR BMP5 FTSJ3 RAC1 HDAC9 DEFB119 FMO2 MORC1 DNAH5 SAMD9 OR4K2 OR13C4 BRINP3 CD1C WDR49 OR4C15 CFAP54 ADAMTS18 KSR2 UNC80 OR5B21 ARID2 MROH2B PCDHA10 EPHA6 OASL SEMA3E MALRD1 JMJD8 DNAH9 NLRP4 SCAND3 ADAM32 ZNF585B RGSL1 ISX DNAH7 MGAM TRIML2 ZFPM2 DSG1 THSD7B OR52E8 FMN2 AFM DLG2 PCDHAC1 ZFHX4 SVOP PCDHA1 CCDC152 OR4M2 GLRB OR1B1 UGT3A1 OR51B2 LGSN FREM2 CD163L1 OR5AK2 INTS1 STON1-GTF2A1L MMEL1 PKHD1L1 WDR87 DIRAS2 TSLIG2 GCSAML
Column: 41467_2023_38265_MOESM4_ESM.xlsx-Fig_5-Unnamed_1

Genes (75): IGBP1 MCRS1 MPV17 SETD6 PRIM2 DHX16 GPATCH1 YME1L1 RRP12 CDC37L1 MRPS31 PEF1 EXOC7 SLC25A46 PES1 HSBP1 ETF1 FTSJ3 TRAPPC13 DCAF7 EIF3G ANKMY1 TSSC4 ERP44 SASS6 GSPT1 PLCZ1 UBAC2 USPL1 NAT9 RBM22 CSTF1 ZNF691 TGS1 ZCCHC7 RFC2 RTEL1 CSTPP1 CD2BP2 IFT70A TAX1BP1 RPS14 FEN1 LTAP1 C12orf60 TMEM59 G2E3 ZNF774 TAF1C AP2B1 DLGAP5 COX10 ZNF165 CPT2 PSMD8 CCDC9 CDC37 MRPS33 RPL36AL ERGIC3 RPS27 MOSPD3 ZFP14 RPS10-NUDT3 RPL8 RPL15 LRWD1 RPL34 RNGTT RECQL RPL37 SZT2 LDAH EIF2B1 CHCHD2
Column: 41467_2023_38265_MOESM4_ESM.xlsx-Fig_5-Unnamed_17

Paper: PMC10175485
